Gene lists read by software from the paper's tables and supplementary files (Rummagene). Names were converted to human gene symbols, whatever the organism studied; row order is not kept.

Genes (9): BAD, BCL2A1, BOK, BIK, BCL2L11, BCL2, BCL2L2, BAX, BCL2L13
Column: AME2-1-189.nxml--Gene
Caption: distribution. Different normalization methods have diverse effects on the evaluation of resultant data.10, 11, 1**2**  Logarithmic transformed data (log e ratio, reference series: GSE9539)BADBAXBCL2BCL2A1BCL2L11BCL2L13BCL2L2BIKBOK

Paper: PMC6388068
